Paper: PMC11452211 (part 1 of 9)
Source: Rummagene, which extracts columns of genes from supplementary tables. Genes are given as human symbols even where the study used another organism, and not in the table's order.

Column: 41467_2024_52826_MOESM1_ESM.pdf-4-LAMP3_NHC
Genes (7): SAMSN1 CCL17 LAMP5 XCR1 CCR7 CLEC9A CD200

Column: 41467_2024_52826_MOESM1_ESM.pdf-7-Unnamed_4; 41467_2024_52826_MOESM1_ESM.pdf-8-Unnamed_1
Genes (11): MKI67 TOP2A DDX21 COL6A2 NME1 SPARC PLK1 H4C3 FN1 COL1A2 SRM

Column: 41467_2024_52826_MOESM4_ESM.xlsx-S1-Unnamed_2
Genes (1397): HSD11B1 FYCO1 CCR8 DCTN6 ABI3 BCL11B CCR4 KDM2B CD6 SLC35F2 SLC9A9 TIMP2 DOCK9 RFC1 VAV3 LYL1 LEPROTL1 PRKCQ QRFP S1PR1 SPEF2 ZBTB17 CCDC6 BCAT2 SEMA4A TET3 THY1 TRIM13 PFKFB3 RORC FKBP1A RNLS CTSW CLPB KSR1 PRDM2 CDS2 DNMBP KLHL8 MDK DNM2 CCDC18 CUBN PTPRF GNA13 CACNB1 TM9SF2 GRAMD4 FBXL8 ETNK1 TMEM39A ACAT1 HEATR5A MAFG VPS51 GRB2 RRAGD RGS1 DST ITPKB SMARCD2 KCNU1 FAM78A MGLL EYA2 MAN2A1 ZDHHC18 ASAP1 INPP4B TMEM243 SLC34A3 ASTL B3GALNT2 DYRK1B DOK2 USP2 PTPN21 CNNM2 ABCC1 SLC60A1 VPS37C CD3G SHB EPS8 WNT10B RPH3AL UBTD2 PPP1R13B RALGDS INF2 SLC38A1 TCF7L2 IFNG ERGIC1 IGF1 ADGRE5 TNNI1 APOL1 MAP4K4 NTRK2 TMEM140 LRRC71 DOCK1 SKAP2 NFE2L3 TNS1 XRCC6 DENND1A MYT1L BST1 HERC3 HVCN1 TAP1 FBXL17 VGLL4 TNR UBASH3A CHLSN PTCH2 MS4A6A COMMD8 RAI1 VPS13B CDK5 SMIM35 PIP5K1C VPS13C TMEM135 NCALD NTN4 COXFA4L3 FRMD4B SERINC5 SEMA4D SMAD1 GIMAP7 IFT25 SYT6 MS4A4A DISP1 FRY PPP1R12B ATXN7L1 IKZF1 DROSHA L3MBTL4 CYTH1 INPP1 TIGIT B3GALT2 VPS26B QSOX2 MBOAT7 ANAPC16 TBC1D1 OAS3 FKBP1C TBC1D10C ARAP2 JARID2 LIME1 LMTK2 RAPGEF2 ZNRF3 GFOD1 PDCD1LG2 GSK3B ZFR2 C17orf67 CASP8 DLGAP1 OSBPL10 RAB27A INPP5D ARID1B MTG2 LGALS16 TRAF3IP3 EPB41L3 PDZK1 TGFBR2 MEF2C PLEKHA7 ZNF407 ABHD17C SDF4 RAB11FIP3 MED13L CSNK1G3 PADI2 AAK1 TFR2 TBC1D22B RAB20 DENND5A NSG2 SELPLG PRKCH INPP5F UST PIK3C2B PCMTD1 ITSN1 TOP2B BABAM1 TEC VPS37B CCDC82 PCNT CD200R1L IDH2 TNFSF10 PALM CDH23 ARID1A PALLD SLC35B3 FRMD6 STAC LONP2 CFAP157 CFAP54 ZNF280D BCAS3 PLD3 RRN3 ASIC3 PAFAH2 ACSF2 SEC24C CLMB SPECC1L C19orf12 ITM2C WDR31 ARL4C FAM222A MST1R PTPRN PAN3 MAP4K1 REP15 FRYL HEG1 RCSD1 ZNF408 SYCE2 LTB P2RX7 FBXW4 AGBL2 SH3BP5 TLE3 P3H4 IZUMO1R SBF1 IGF2BP3 FGF17 POC1B CTBP2 RARA MLLT10 ST8SIA1 IRF7 IL6R PELI1 GALNT6 H6PD RAD52 VTI1A COPS4 BCL2 TRAK2 SCARB1 PTK2B HECA ENTPD3 ADARB1 PRKCA CD8B ARID5B MTHFD1L SPATA3 ARSG MAP3K5 VPS53 LXN TNFAIP8 FAM168B FAM114A1 CCM2 TMEM50B LGALS8 TRIM36 NEDD9 AVPI1 QRICH1 OSTM1 RAB37 SLC37A1 GPR160 PPP1CB LSM14A CERS6 CDC40 ITPR3 U2AF1 RGS10 SCAF4 HERPUD2 TCF20 COL15A1 TAOK3 U2AF1L4 TACC1 TTC28 ETS1 PTGES LZTS3 CNP RIN3 SLC6A6 ZSCAN20 LDLRAD4 MGME1 CSK PDE7A HIP1 RNF34 SUDS3 APBA2 SLC16A6 TNFRSF13B CNR2 SMG6 DCP2 ETV6 KCNA2 DCLK1 ITPK1 AREL1 OXCT1 NCOA7 MYOM3 RBL2 RBM19 PIAS1 ZBTB38 AUH NLN PDE4A RREB1 DUSP7 LIMK2 ZNRF2 RSU1 STON2 FAM117A POU2AF1 RAB11FIP4 TMEM87B GPR146 EPM2AIP1 MLEC ARMC2 PPP1R37 CD101 ADNP CDC42 SKI IL9R SWT1 ABHD2 SPSB1 NUP93 UBTD1 CELSR1 MYL12B PDP1 ACP5 CNGA1 CEP170 RBMS3 GPD1 ANKRD28 MS4A4E COX10 CDKN2B STX1A UCK2 ZNF831 SNX4 NUGGC SPPL2A HORMAD2 GNGT2 TMCC1 TANC1 RFTN2 ACOT7 CSTPP1 M1AP ALS2 IL6ST RGS12 DUT RNF145 RALB EDEM1 CTNNB1 CASS4 PPM1E LRRFIP1 FAM234A CCDC88C BTG4 SLFN12 LMNB1 EEIG1 PRDM1 SLC16A5 RBBP8NL UBAC2 MS4A6E RNF224 BRPF1 KANSL1 SCAMP4 MYL4 SLAMF6 PFN4 RBMS1 FNTB PRDM11 RPA1 PLXDC1 CXCR6 CD5 TRIM44 PGLYRP2 TLN2 TCP11 JAM2 ITPR1 CHD7 ELF2 LAMA1 ATP13A3 PAX6 AKT2 TNK2 CDYL ZFAND3 PEBP4 MTMR12 APTX ZNF839 PITPNM2 EML4 MAPK14 ARSB GGCT ABR TRIM37 TBL1XR1 KAZN PHF20 BMAL1 ABHD15 CEP164 HDC PPM1H ANP32A ARHGEF1 FAM3C NEB CALR3 KREMEN1 GCNT7 PSTPIP1 KCMF1 JAKMIP1 TULP3 MBP KIF13A STAM DIAPH3 CBX5 ADAMTS4 SMPD2 NPHP4 UBXN11 VEZF1 OSBPL8 C1GALT1 ANKRD45 PHF21A ANKRD13A NAV1 SYNJ2 PPP1R12A SV2C CYP11A1 GIGYF2 VPS45 BCL9L MSI2 KCNC2 MBLAC1 TAPT1 SRGAP2C SLC25A40 NFIA GNAI2 PPM1B TAP2 PAK4 C9orf85 PUS10 PPM1K CMSS1 GLRX ACACB DOCK2 UBR5 NCOR2 AKAP12 BSN EXTL3 SIPA1L1 ST6GALNAC5 ZNF532 MPP4 MGAT5 ACKR3 TXLNB NEDD4L WWP2 NNMT RANBP9 TRIO SLC14A1 SEC22C DCUN1D1 NDUFB4 NT5C2 ATP10A DYNC2LI1 CASQ2 NISCH LRRC8D ADCY7 ICAM2 SGSH PACS1 IGFLR1 TACC2 DRC10 FBXL4 PDCD1 SH3RF1 BRD4 SIAH3 PARVB LRIG1 KIAA0930 CEP170B LIMD2 RCAN3 RAB8B GLI2 ARL15 EPB41L2 PXK MTA3 CD160 SIAH1 ANKRD6 CBL ARHGEF10 SDCCAG8 CAMK4 EEF2K PHF2 RFTN1 PTPN11 PSEN2 ZBTB46 KLF7 PIK3CA N4BP2 TM7SF2 NT5DC1 PLA2G6 PACSIN1 KIAA0232 IL20RB COTL1 PSD4 SSBP2 IFNGR1 SESN1 LRIG2 CALHM2 POU2F2 ECM1 FAM53B IFITM10 FRS2 IQGAP2 NTN1 ARL5A ELMO1 CRADD DNAJC7 ANKRD44 PKD2L2 GRIK4 WWOX ZFHX3 ARID2 PRLR CCDC141 PCNX1 LAT TNIK NT5C3A GATA3 FAM193A MCPH1 GPR183 QTMAN FASTK ADD1 APOL3 TSPAN5 THEMIS MYO7A EZR CHCHD6 PSAP SLC5A3 NRIP1 SAMD11 RAPGEF4 PODNL1 ART4 ENTREP3 ELOVL5 MCOLN3 GALNT7 DNM3 MANSC1 RASGRF2 GPR15 RAG2 PDLIM5 EPB41L4A ANKRD55 ABCG1 SMURF1 RCOR1 POR PACSIN3 SCFD2 IL2RA SATB1 C2CD5 FASLG GK5 SPRY4 TRPM1 TMC6 SSH2 CDC25B PREX1 CD226 STARD10 TRIM5 ATP8B4 ALPK2 ANKRD13B GIMAP6 LEF1 EPS15L1 UNC13A PKP2 PIK3IP1 CCNE1 CDC42SE1 IRF5 TPST2 DENND2D RICTOR DGKD CDK19 ABCC4 STAT5A TEAD4 TRPM7 SYTL2 GFM1 CD7 KLF3 URI1 ZMIZ1 KCNIP1 JSRP1 SLFN12L ALOX5AP SENP1 NUP214 MYLIP NHERF1 PLEKHA5 ABL1 TGM2 CDC42SE2 ITK SLC12A6 C6orf89 SH2D5 ANP32D PPIL6 BCL2L11 IL16 RAC2 NFATC1 ABLIM1 SLC15A4 PCED1B UBE2E1 LBH SLA2 KIF14 MORF4L1 PTPRS CD164 CLP1 ANO6 CRLF3 STK24 CCDC28B FMNL2 SOAT1 ATG7 ROBO1 MYLK3 HOXB3 TECR ADAM10 BCKDHA CAPN11 CCDC12 MCMBP GRAMD1B MANBA ADAT3 CD247 CTSE PDE4D MAST3 AK2 NOL4L CBFA2T3 XCL2 TGFBR3 RNF41 IKZF3 JAK1 SH3GL1 KDM3B OSBPL11 DEGS1 STRADA MBNL1 INPP5A C1orf162 PIK3AP1 BACH1 ITGA6 AHCYL2 AXL ALS2CL PTRH1 STK4 ANGPT2 ATG16L1 STMP1 USP6NL KCNIP2 RERE C12orf42 LPP USP44 SSC4D MGAT3 RGCC RAPGEF1 PPARD XCL1 ELAC1 OSBPL1A RAB11FIP1 MAN1A1 STAC2 ACOXL ZNF148 FOXN3 ADGRG1 RRAS2 CDON CACNA2D2 CDK2AP1 AHNAK ABI2 CEP250 VAPB RBMS2 CIROZ TOX LRRC32 CD200R1 BRI3 RBM20 DNAJB4 DTX2 RBM47 MAP4 ETV5 PMEL ST6GAL1 SLC43A2 IGFBP5 CD82 SARAF DENR UBASH3B PLCG1 GARNL3 SREBF2 MTHFD2 DCDC2B SF3B2 RASSF5 SERPINB9 RASGRP1 CDC73 GALNT2 CTLA4 LDLRAD3 RGMB ZNF618 ATG13 ADD3 NIN TSPAN9 CUX1 GAS2L1 NLK AIF1 HCFC2 COPZ1 DAGLB SLC30A5 APOL2 PTGR3 MYO6 MAFK FXR1 MBD2 RTKN IRF2 KRT222 HLA-DMA MICAL3 MRPS23 ZBTB7B FAM20B JADE1 ANO10 ABCD3 TBR1 NPAS3 ZNF821 GBP6 KIAA0040 ACVR1B BACH2 ZNF429 ZEB1 AP3M1 SPIRE2 MFHAS1 CARD11 MAML1 METTL8 PSMD3 P2RY12 STAMBPL1 CCDC167 MAPK12 CLASP2 SUSD6 NOTCH1 HIVEP1 PIK3CD HGS CSRNP1 TSPAN13 SLC44A2 F2RL2 PIPOX TMEM71 CNTLN TUSC3 GOLM1 ALDH7A1 SRC RASSF2 GPR171 SPATA13 PTPN12 KLHL25 SH2B1 HMG20A ANKRD17 ILF3 CHURC1-FNTB ARHGAP20 HOXC4 EXT1 RPS6KA1 NPC1 SLC2A1 ATP6V0A2 B4GALT1 ZNF365 TPD52 BTG1 DTX4 STARD13 PACS2 LGALS7 CCDC69 APBB1IP RORA SIPA1L3 TRIP4 PDE6G TTLL13 B4GALT4 ASXL2 GRB7 ANKIB1 GRAMD2B SRGAP2B KLF13 STK16 MCU TMEM11 SENP6 STK39 HP1BP3 NET1 LMNB2 LYRM7 NSF CEPT1 FBLN1 PLEKHM1 FOXO1 BAIAP2L1 GNG7 COL6A6 PIP4K2A THADA ARHGEF3 ATP5MGL GSE1 USP25 CFAP43 CTNNBL1 MTHFR RUNX3 RABGAP1L SBK1 PATZ1 ZNF512 CD3D HSDL1 ZAP70 ANKRD35 SORL1 PMEPA1 CHD9 WNT5B SIRAL2 FYB1 ANKRD27 PELI2 TCF7 SLC16A1 LDLRAP1 TM6SF1 CMYA5 PPP2R5C ENPP1 TSHZ2 SMAD7 ABTB2 CHCHD3 YWHAZ MMD PHC3 PACSIN2 PSMA6 PIK3R1 APOL4 PITPNC1 SH3GLB1 FBXW8 GARIN3 RGS19 CNN3 CD52 TAF4 DCLRE1B DCUN1D3 TMEM245 RPRD1A MED12L NFIX DEDD2 PLCB2 ANKS1A BTLA RPTOR STK10 ARHGAP26 LAG3 CUEDC1 SHROOM3 R3HDM4 RAB3IP HEMGN ABI1 EPAS1 CLEC16A SCIMP BRWD1 RNF220 TMEM217 ZDHHC20 SAE1 HIBADH NSMCE1 CD46 PIK3R5 IMPA1 GLTP IFT80 ARHGAP31 SORBS3 PRRC2B ARID3B HSPB9 SACK1F SLC1A7 RAB11A AFF1 COL16A1 ITPRIP KIF21B GRAP2 MRPS5 TBC1D14 TMC1 PFKP PCMT1 COG4 PPP4R1 HMCN2 TMEM131 AGO2 PRKACB LCK COX4I2 MVB12B BBS9 CD8B2 IL2RB FOXK1 RNF43 TNFRSF1A RCOR2 KPNA3 CSTF1 TTC39B ACTA2 FAM110A LSMEM1 LRRC41 ZNF292 MMD2 RBM38 MAN1C1 DVL2 CAMKV PPP2R5A DENND1C SPACA6 CD44 ZHX2 UVRAG SPECC1 EYA3 SRPK2 CCDC47 ATP1B1 EXOC4 PPT2 BIN2 ANKRD11 CPSF4L RAPGEF6 DPP4 FLT3LG FOXJ2 LY6G6D TOM1L2 SS18 FILIP1L FKBP8 TBC1D2B PUM1 CTDSP2 PTPA TXK HK1 ASCC1 RUNX2 TTC13 LHFPL2 SUGT1 KCTD1 HDAC7 RARG WSCD2 VAV2 MDFIC PTPN6 AHI1 THEM6 MRPS6 NCK2 BEND4 RAPGEFL1 NFATC2 TGFB1I1 TNFRSF14 NR4A2 RASSF3 CBX7 SNRK SQLE FGF1 CHRAC1 FNBP1 MGAT4A GZMA MEF2D GGT5 ZSCAN2 HSD17B1 SLC23A2 PLEKHA4 CDC14A R3HDM2 ATRNL1 SCML4 HLCS LASP1 FXYD4 ZCCHC14 PRRT1 RUNX1 ENDOU PDLIM4 GYPC ATXN10 HIPK1 PPP3CA SLC43A1 GTPBP1 CCHCR1 FOXO3 MYH9 ZNF260 CNGB1 VAMP1 JMJD1C TMCC3 UBE2J1 UBE3D TCTN1 PTPRE MAP2K1 SMAD3 PPP1R16B PHACTR2 PREP TRAPPC9 GATAD2A PRKCE RFX4 SIT1 SNTB2 TASP1 DBN1 CHKA PDE4C ZNRF1 LRRC25 LIMK1 RELT WDR37 STAG1 PDCD4 CRTC3 NTF4 TRAT1 VAMP8 CAMK1D FAM107B CDKAL1 ORAI2 LGALS14 OSM MAP1B KLHL18 FOXP1 KCTD14 MFAP2 TMOD3 OSBPL9 KDM4B LTA LGALS3BP ZMYND8 FYN ATOSA PTPN4 SNRPD3 RBFA TRAPPC12 LAMC1 CAMK2B CLEC2D PPP2R2A HELZ MAPKAPK3 GTF2IRD1 DOCK10 OOSP1 VSIR SGMS1 LGALS13 DNAI7 FLI1 ATP5MG KLHL28 NBEAL2 ELOVL6 FGD3 EXTL1 GALNT10 SLC4A4 PDE4B SLFN5 PKNOX1 TJP3 EPC1 MAPKAPK2 CRACR2A NR2E3 PDE3B RSBN1L DESI1 CFAP70 SOCS7 CTIF PKD1 SLC6A9 CDC20B ARMC9 NPW CLINT1 ASH2L SGPP1 CEP57L1 WDTC1 SPEG NUDCD3 TBC1D4 HMGN3 GALM KLHDC7B HDAC4 SPI1 UTRN CABIN1 BMP2K KCNJ15 KLF2 ABCB1 RANBP10 SESN3 ARHGAP1 WDR82 DOCK5 NCOA2 WIPI1 AAGAB TPCN1 WBP1L TBCD TMEM150B FANCC NKX2-2 ZNF219 TEX2 CHP1 PCBP3 DEPTOR ARID3A SETD2 DYRK1A CNOT2 CTCF KYAT3 SMARCA2 AGPAT3 CTSS DLG1 SVIL MICU1 MLXIP STAT5B SLC39A4 LPIN2 UBE2D2 MED13 TBC1D20 SPICE1 SH3BP1 DPYSL3 LGALS7B WASF2 KNTC1 LSP1 BRSK1 KLHL42 C21orf91 SND1 SEPHS1 CD2 PLCL2 FHDC1 BTD DNAAF5 NR3C1 MBTPS1 TBKBP1 TIAM1 ST7 PXN MYO1D TBC1D10A MAML3 SETD4 BZW2 BAZ1A SSBP3 PPTC7 MAGI2 PPP2CB TBXA2R GIMAP4 KCNN4 LRCH4 SPRED2 USP12 ANLN IGF2R RAMP1 ITGA9

Column: 41467_2024_52826_MOESM4_ESM.xlsx-S1-Unnamed_3
Genes (796): APLNR ST3GAL6 AMPD3 SLC25A46 SV2B GALNT7 SIPA1L3 PRKCA PLK3 SYNM NXN PIK3AP1 FNBP1 FMNL3 KANSL3 SEC14L1 ITSN1 PALM2AKAP2 TBC1D9B PSD3 RNF130 ZSCAN2 MAML2 SYNE3 TUBA1C FLI1 SLC1A2 TMPRSS4 PRDM11 WDFY2 VMO1 CFAP126 BTBD3 CDKN1A CHD7 NEDD4L LPAR1 ZNF253 HK3 PACSIN2 ARHGEF2 RAG2 LMNA BMAL1 CAMK2G MECOM SLC41A2 CD47 ANP32D CDK6 GBP6 FAM167B PDE6H AGPAT4 CDYL DOCK4 BACH1 NHSL1 POSTN ITGB6 PPP1R15B PMP22 PKD1L1 ZEB2 PTPRK COMMD1 ZBTB38 PLSCR1 LBP RGS18 GLIS3 CLDND2 WIPF1 RPL24 MSRA KCNJ15 SLC35A1 FER1L6 BACC1 NPEPPS GPS2 BLVRB PRDM5 RGS3 HDAC7 CPB1 DENND4A FAM131A NFATC2 SEC63 NDST1 MEIS1 LYPD6B ABL2 PLXDC2 ARPP21 DDB1 ZNF730 ZNF257 PIK3R5 ARHGAP27 TTC33 WDFY1 FARP1 CLIP1 MRPS7 NUP62 LNX2 EML3 VIPR1 CORO7 FRMD4B ARFGEF3 BEND5 CAPZB ECI2 MAP3K14 SFXN1 CNNM2 PRRG2 LDLRAD3 PANX1 TIMELESS ERG PTPN14 B3GLCT RSAD1 TNFSF15 KIF13A ENPP6 HNRNPLL GDA LCLAT1 FNIP2 ARSB GAPDH MS4A4A GRB10 NUPR1 ZNF626 ITGA2 MS4A6E RPL4 FNDC3B EIF4A2 ALYREF IL17RD PLEC RHOH PPCDC MAST4 FKBP5 KLRD1 MSRB1 UBE2M BACE2 SLC12A7 RAB11FIP5 CREB5 RNH1 KAT2B MYO10 NOP56 SELENBP1 PUF60 INO80E FHOD3 BATF VPS13D UBASH3B CLDN10 HIBADH FASTKD1 UNC5C AEBP2 SLC7A8 BCAS1 IL15 UBA2 NDFIP1 ROM1 BCL2A1 PPAN MEGF10 HNRNPL RPL27 B3GALT5 PRMT3 ZNF827 MSH4 ABCC4 LRP1 GNPTAB HJURP ASAH2 SPATA17 GNPDA1 SLC17A4 ATP8B4 TGFBR3 TMEFF2 ANXA9 PRKCSH CAMK1G UCHL3 PYGB CPA3 STAT6 DBI GSTT2 THRB FAM216B ANKRD44 SNX29 B4GALT5 NOTCH2 KCNQ5 GLIPR2 TWSG1 BIRC2 MVB12B GRAP2 AS3MT GIMAP1-GIMAP5 ZNF680 CAMKK2 ELK3 TSC22D1 ZCCHC24 IL33R MX1 FGD4 PRDX1 PKIG GIMAP5 VN1R5 ST8SIA1 CFLAR ATP6V1G3 CEP15 CHD9 SESN2 RELA RRAGD RPS9 TTC7B SLC44A1 DIP2C ADAMTSL2 MAPKAPK2 SORL1 CITED2 ATXN1 RPS13 SLC25A27 THSD1 RPL7A TNFRSF9 ARHGAP31 HIVEP2 HSD17B11 ABTB3 UBP1 HRH2 PML ADGRG1 JMJD1C HNRNPCL4 ZBTB32 WWOX SULT2B1 STON2 PIK3CD CERS2 RNF157 ZNF800 PDZD2 EFCAB11 GALNT1 ZNF704 WBP2 OSBPL3 CES2 SNX24 NDUFS6 EHBP1L1 SH3BP2 BCL2L15 FAM162A HTR4 ICAM4 GPATCH2 ZNF98 MYO1E MS4A4E SPIRE1 ARRB1 CLEC4C TEX14 BID ANXA1 CHCHD4 LRRFIP2 DPY19L1 DNAJC10 CDC20B RCBTB2 STARD10 BSCL2 FAM110B WDR91 ITGB2 PLEKHM3 CD80 GALNT10 RNF43 CCL27 ADD3 RAD51C IRF4 FAM217A HFM1 CLASP1 FBXO22 SGMS1 CDT1 RPL10A TKFC ZBTB1 SLC2A9 PPARG GZMA ST3GAL3 PFAS TNIK SPNS1 CORO7-PAM16 HSD3B7 ANK3 SH3PXD2A TRERF1 PECAM1 B4GALNT1 LRRC73 DHRS9 CCDC141 MYB SLC41A3 NOL7 SURF1 PLEKHG3 PHACTR2 DUSP16 ZNF723 RUNX2 EPB41 MYO6 CLEC10A TSN ABCB10 ITGB3 SV2C ATP8A1 SCNN1A UTRN PCSK2 F13A1 TSPAN5 RPS8 HNRNPCL3 HNRNPC COL15A1 RNF150 S100A2 ZNF479 NPRL3 SOCS5 CBLB ANAPC11 THAP7 AGMO ZNF101 ANXA2 ZNF430 TLCD1 RAI14 OPTC UBQLN3 PRIMPOL SLC29A1 DEPTOR METTL9 AUH ADAP1 GCNT1 KCNMA1 CAT SERPINE2 SRF CD2BP2 N4BP2L2 ZNF92 EHD4 ZMIZ1 RPL35 MYOM1 ARHGEF28 INO80C CRLF2 OSBPL1A FBXW4 CNTRL STK39 RNF125 MICAL3 PRDM16 RSAD2 OR5V1 HSD11B1 GAB1 TGM2 SLC7A1 RCSD1 WSB2 BEX4 SLC16A10 TOMM22 MFAP3 RYR1 DUSP22 FRRS1 IGSF6 ZNF66 CD200R1L MAML3 USP6NL FBXL2 WDR43 CLMP FAM222A GBP4 TRPM1 MAD1L1 IMMP2L S100A3 HHAT FAM50B AFF3 RAB8B ZNF521 RTN4IP1 RMND5A GNG3 S100A11 MBNL2 SYNE1 BBC3 PRR5L CIRSR CBFA2T3 CKS2 RPL14 FYN RAB10 TOX PLEKHA6 PFKFB3 GTF2E2 ITPR1 USP13 SEMA4A SCRN3 NEK7 RASSF2 IDH3B SASH1 NLRP1 TSHZ2 THY1 MYOM2 INSL5 MMP27 SWI5 INPP5D VASN APRT TCP11L2 SPNS3 ASXL1 VPS53 FOXN3 FTL NLRX1 CRIPTO ZC2HC1C MYO1F IL12RB2 CAP2 AKR1B10 RAB43 ZNF100 CCDC39 SLC14A2 DENND1B SLC22A15 PRRC2A NPM1 DKK3 PDE4B ERLIN1 SGK3 RBPJ SLC5A9 GIMAP8 SOX6 PHC2 ADCY9 CD200R1 RPL27A MXI1 BCL2L1 SYTL2 MED12L LRRN3 ADAP2 RABGGTB EYA2 S100A6 AASDH ARAP1 HNRNPCL1 MBOAT1 AADACL2 BCR HIVEP3 CD209 PPAN-P2RY11 LRIF1 EPN1 TTC39B POPDC2 CELF2 A1CF CTTN MAPK6 ITPR2 HEBP1 GAS7 UNC13D GSAP CARD10 EEFSEC IMPDH2 FTO RBM47 CTDSP1 TESPA1 CTNND2 LSM3 BAX KMT5A SIK3 VAV3 HTATIP2 PHF21A LMNB1 TNFAIP3 SARDH MATN2 KLRK1 USP44 SEMA4D GABRR1 VPS8 LMO2 TNFAIP8 ZNF737 TCF20 SNX18 CTBP1 WNT5B NFKB2 TMEM43 CLEC1A SEMA4B RBFOX2 OCEL1 SLC6A19 MGLL GABBR2 IL22RA2 ZBTB20 MAP3K5 KCNJ16 HNRNPCL2 ABLIM1 DOCK8 ASB2 ICAM2 SFMBT2 SMYD3 ALCAM SERPINB6 CACNB2 RNF10 SPTBN4 RHOF NUBPL TTC28 FNBP4 PSTPIP2 AGBL4 CD84 GFRA1 PALM PPP1R21 CASP12 MYCT1 ANKRD6 SSC4D ART3 CLN3 ITGB5 ADARB2 LRRK1 NEURL1 RMP64 SIGIRR ZC3H12D CASP3 CLEC6A CUX1 MYT1L SORCS2 SMAD1 VARS1 NCF4 ITGAV HIF3A NFKB1 STAT4 ARID1B RPS18 HSP90B1 CHRM3 SYT6 MUC13 SYNJ2 PARP8 SKAP1 RNF220 CTSZ RPL13 NOSIP POC1B CCDC88C IRF8 PLEKHA2 GALNT3 EPHB2 ICA1 RXRA SERPINB8 PLEKHJ1 NINJ2 ZNF273 CLCN2 TNRC6A TPD52 RPS7 MSRB2 AKAP6 CLCN3 DNAJB5 TEP1 METAP2 FBXO45 CHST11 BCL2 GRB2 KLHL6 CCDC146 LCP1 CORO1A RAD51B RPL32 MLLT3 TXK GPR19 TDRD5 B4GALT6 CRIPTO3 HIRIP3 CCDC50 IGF1R BORCS5 ZNF431 XPO4 SLA MS4A6A CACNA1A ITM2B SLC9A9 GSTT2B P2RY13 ELF2 PTK7 ENTPD7 OR6K6 TNR MSI2 RBPMS ACBD6 NSMCE2 UBTF ANP32A SEL1L3 NKD1 OSBPL9 MNT ANO6 NFIA ECHDC2 ELMO2 SH3RF3 VMP1 NADK2 NCOA4 NRAP PTPRE REEP5 PTPRR ENTHD1 IKBKB GJB3 PLCB4 CRADD FCER1G SAMD4A PSMB10 GNA12 WDFY4 RERG PAQR8 GGA3 AP1AR RAB11FIP4 REM2 LTBP1 F2R SLC17A5 ENTPD1 GSE1 DAPP1 ZPBP2 TG NSMAF PIK3CG AQP9 CRIM1 NME1 ADCY6 GTSE1 C5AR2 GRAMD1B PTP4A2 TBC1D14 PPP3CC CLIC5 JDP2 MTCL2 ELL INTS3 AGFG2 MRPL1 NCF1 NUDT19 TLR1 LYN PDE10A SLC36A1 C8orf44-SGK3 LY86 FOXP1 RFX4 PARK7 P2RY14 ZNF831 PDE7B DUSP19 ATXN7L1 LYVE1 ZNF675 OR4X2 EXOC2 CCND3

Column: 41467_2024_52826_MOESM4_ESM.xlsx-S1-Unnamed_5
Genes (1348): TGFBI TRIM40 ZFR2 VIPR1 KCNH4 TMEM62 KIAA1549 NCKAP5L TP73 SFSWAP APCDD1L OR51A2 CDK6 EGFL8 MNT BCL11A CHD7 LPP RHBDL1 OTUD7A STX1A OR14A16 ZNF775 HDHD5 MAST4 KLF1 TMEM89 GXYLT2 RIMS2 KLF7 RNF123 PRKN KCNQ2 ZFTRAF1 PPP1R12C RREB1 UBXN6 EHBP1L1 RPS6KA5 PLXNB2 PAG1 BAHCC1 ZNF804B TCL1B AOAH GAN VARS1 WBP1L RUNX1T1 DLGAP3 ZNF362 CAB39 NHSL3 AGBL2 CMSS1 TSGA10IP GALNS UBD PRR4 DNAH17 INPP1 LRMDA TENT5C FASN RCVRN ZNF469 IL21R RNF44 ILKAP PLAT RALY EHMT2 PRAM1 ZFHX4 SORCS2 AGAP3 USP43 KCTD5 IDNK DTX1 PRKAG3 CNDP1 MSS51 CHRNA1 IL17REL LHFPL6 RTEL1 FSCN1 SUN1 SLC9A3 PAOX ORAI2 SDK1 MFHAS1 LCT MRAP BTBD9 MRPS7 MRGPRF VCF1 GGPS1 UGT1A4 RFX2 SYNGAP1 RNF220 FBN1 SUSD6 SEC24C RASSF7 ATP4B NEDD4 ZFP69 RIMBP2 TSBP1 LRRN1 ANKRD39 ATP2A3 KANK2 TMEM175 CCDC74B ZNF681 ETV6 MYT1L FBRS SLIT3 TUBGCP6 UBAC2 SLC67A1 KLK3 TAS2R5 AK9 CTNNA1 RRP1B AP3B1 THOP1 DST KIF1B LRRC58 ZNF517 IGFN1 SND1 TBXAS1 SPPL2B ADARB2 SIPA1L3 LYPD6B AMIGO3 SEC13 DDIT3 TSPAN4 AGER DNAJB12 ENPP7 GFRA3 PLD2 ABCC2 CPN2 RAB11FIP5 ATP6V0A4 NRP2 CDH1 CABP2 ATP6V1C2 TCEA2 CCNP COQ8A PSMB5 RNF182 DENND2A SCN4A ZNF479 DHCR7 MTPN UGT1A8 KRT34 PACS2 TMC3 SLC34A2 ADNP CELF4 EXOC2 EPHB4 TM9SF4 ADGRB1 ADGRD1 TTLL10 ABCC5 COTL1 MCM3AP PDZD2 CASP1 VSTM4 TBKBP1 FERMT2 OSBPL5 SLC29A1 ZNF713 OPTN WDR33 MORN1 SMG6 MAPKAPK2 THRB KIF26A EPS8L2 SKI MAP3K10 FBXL16 LAMC2 SLC7A1 UBTD1 CACNA1A STK39 NYAP1 MRGBP C5 GALR3 DNAJB6 MYOG TAF4 SMOX CDHR5 FAIM2 SSH1 CKS1B CREB3L1 CD2BP2 MAB21L4 CLEC16A TTYH3 EIF4G1 HSD17B13 SLC10A2 BMPER SIGIRR RPL22L1 SNTG1 CNTFR AGT ASB2 HTR2B SAMD14 FARP1 MAP3K7CL SBSPON RIOK1 ADAMTS17 B3GALT4 MMP15 CPN1 SPIDR LRPAP1 TEX101 PDE10A CEP104 GNG2 CABP4 HS1BP3 GABRA4 KIF23 EEFSEC OR8U8 ATRN C19orf44 KY UGT1A9 TSPAN17 KCNC1 PLIN1 CCDC116 FAM151A PTGR3 SYNE3 RUNX1 TEX264 CYTH1 WWC1 DENND3 RELB ELOF1 ZNF354A PUM1 DNPEP CTRB2 FIBCD1 FGF11 ACTL7A CACNA1H SPATA22 ABR GAB1 PHB2 DNAAF10 PRKCZ TYSND1 AGPAT4 UGT1A5 S100A13 ST14 ZNF26 FOXK1 TNXB SFMBT2 EPHB2 MRPS11 CHID1 B3GAT1 MYL2 CDK3 STAR CMTM1 MYT1 SEMA3A PITPNM1 TOLLIP CDH15 MICB RGS9 CNNM1 STX8 COL26A1 AGO2 UNC13A NUMBL RGS12 RALGPS2 RPTOR MTHFD1L URB1 TRIM15 PARD3B MAGI2 TRIM71 LRRC71 ERG RHCE PIGG ECHDC1 DHRS3 LTBP1 MYO15A PLA2G3 NEU4 SLC8A2 MRPS28 MUCL3 PCDH9 PLA2G4D PTPRE GTF2F1 TNS3 DAB2IP GPX6 PKDCC SYNPO KYNU SLC22A11 TMEM132D BAIAP3 OR52H1 HYCC1 VSTM2L UGT1A10 PARVB AP2A2 UPK1A SMYD3 FXYD2 SFT2D1 STK32C CACNG1 KIAA0930 DDX24 DLGAP2 MCF2L SCN4B PFKFB3 PIAS4 IMMP2L SLC7A5 HOXB3 CACNA1D UBASH3B PRDM5 IMPG2 OTOF PHKB SPATA2 WSB1 CUX1 SLC16A3 RBP3 ZNF778 BIRC2 CAMK2B ATP6V1B1 CNN1 SLC26A9 TRIM60 SOAT2 FBXL17 TOX3 SLC45A1 RPS6KA2 MLPH MROH1 ZBTB22 RAD9A WDR88 BLK MRAS FBLN7 RFLNA IFI27L1 ZNF496 TNFRSF19 MYH11 VASN GPX2 TTLL8 TAS1R2 NPHP4 GNG7 SUOX ETNK2 VPS18 C5orf15 OLFML2B DDX19B PTX4 ADORA1 EPB41L4A RAI1 SLC5A7 CGNL1 MORN3 GRB2 SLC1A5 FCGBP QTGAL SKIC2 ZNF750 DNAAF5 GP9 TDRD9 NCOR2 MCM7 CALR FOXN3 MED13L TNRC18 MAPK11 ZBTB49 CEP170B ITSN2 BTBD2 OR6B3 CCDC57 NHERF2 SLC6A18 ZNF609 OBSCN SLC13A3 GRIN2D MYL11 PLB1 CATSPER4 ATG7 CALCOCO1 ZBTB47 CASZ1 CIT KAZALD1 SFI1 ADSS1 SLC25A52 PLEKHA6 TTC12 NFIX UVSSA GABRB3 ANKS1B SH2D3C LDLRAD2 PLXNA1 OR8S1 PRPH2 TRAK1 LIMCH1 FKBP1A GAA MYBPC2 RNF175 ZBTB7A RRBP1 KLHDC8A PIK3AP1 ZBTB9 LARP1 KCTD17 NXN ARMH1 KDM2B KCNK3 MYADML2 B4GALT1 LACC1 RASSF8 TCHP NEDD9 AGRN B9D1 ANKS1A INF2 PTGIR REM1 PPP1R18 EIPR1 ZHX2 EXT1 NCLN RBFOX1 CAPN2 SPIRE1 MAP1LC3A SMUG1 KCNIP3 PLA2G4C GCH1 KRT1 GJA5 LRIG1 COG7 DKK3 CYFIP2 RHCG ASPH HLA-G AJUBA MGAT4C RUFY1 PWWP2B ZMIZ1 ESYT2 ERP27 MRM1 CCT4 PDZRN3 NTN1 TCERG1L TBC1D15 SLC25A47 FAM89A ENGASE IRF2 ESR1 TPO SNX6 ABCF1 FAM234A ZBTB16 JARID2 GABRR3 CHRNB1 BCL7A CRX LNX1 COMT C10orf90 PHRF1 WHR1 TMEM144 ZGLP1 NTN5 IGDCC4 TRPA1 KCNK5 FAM131B BLID PAX2 CTBP2 CORO2B GPC6 ZNF414 SLC6A9 PSG4 ULK1 ERI3 PCGF3 RASGEF1C CHST15 TK1 E2F1 ITIH5 ACKR3 ERLIN1 FAM177A1 BCAR1 ARL6IP6 COL1A2 BDKRB2 ADCY3 UBXN11 CSPG4 HEG1 COL23A1 F7 PEX14 PIP5K1C WWOX RAB40C MMEL1 FAM178B UBALD1 PEMT TRIM29 TMEM79 MAP3K6 FAM219A CASR FANCA GPNMB PDE3A ACSF3 HS3ST3B1 KRT26 UGT2B15 CPQ NFATC2 SYCE1 TMEM86B NT5C MED15 FAM13C PRR22 RALGAPA1 BLCAP SNX5 DBNDD1 PI15 LRRTM4 DOCK2 PRRT3 CDH4 PIK3R1 KLHL26 POFUT4 KIAA1549L ZNF267 HSF1 BRSK2 CACFD1 GDPD3 RB1CC1 ZNF282 CKMT2 PRKAR1B SAMD4A NFIC GLIS2 UPP1 SULT4A1 ARHGEF11 EPC2 PKP4 VPS26B SLC60A1 CNGA4 SCNN1A ZMAT4 ARHGAP25 SNED1 PCNX2 FMN2 TET3 MAD1L1 RAP1GAP CORO1C PARD3 SRD5A2 NRXN1 RUNX3 SLC1A3 FSD1 HOMER2 ALPL ARNT2 FNDC3B ENTPD8 FBXO44 MPC1 PLPP7 MTMR7 TTC38 ADAMTS10 ATP6V1D RANBP17 SLC35B1 TMEM248 AMER2 GABRG3 FST RASA3 ATP6V1G2 LFNG RAD52 UBE2E1 JAKMIP3 SERPINA1 NSD3 RXRB UGT2B17 LRRC27 GPT IGF2R SPDYE8 LILRA5 ITPKB INPP5D PLEC ERICH1 CBFA2T3 FAM167A COL1A1 SMOC1 RNF17 PALM PRELID3A UGT1A7 DOCK6 GOLGA3 EGFL7 AGAP2 MS4A6A WDR90 HOXC4 C1QL4 CHST8 PKNOX2 NEK6 MEGF6 ZBTB38 AFF1 ATAD2B HSF2BP CFAP57 ALDH3A1 WNT7A KLF17 C5orf47 SULT2B1 ZFYVE28 TKFC TPSD1 FAM149A SCRN1 LMF1 IMP4 HS3ST1 QSOX2 NIPA1 PLXNA4 KRTAP10-8 EEF1AKMT1 PRKCA BEGAIN NUDT5 ZBTB12 MCM2 GRID1 NFASC SLC6A19 NCKAP1L HAGH TMEM181 DGKH ADAMTS7 PDE6B SMOC2 DGCR8 JOSD1 EVPL CHERP CD81 RCOR2 TNP1 SLC29A2 DAZAP1 P2RX7 CPNE7 AGPS TIFAB CDK18 PRKCB CELF2 UPK3B ABCA3 ASPSCR1 SLC51A ABHD14B IGSF9B MXRA7 PRR18 DIP2C MLXIPL PHKG1 PCNT PLCH2 PCSK6 NADK2 FHAD1 DOT1L MUC5B WASF3 SCRIB ALOXE3 HIP1 ROGDI CDH23 FAT1 PRLR CCDC85A VGLL4 ABTB2 LRP1 TIMP2 ROBO3 ANKRD33B PEAR1 FXYD1 ARL8B RYR1 CX3CR1 PACSIN1 FZR1 ST3GAL4 MTG1 HGS PIK3R5 MOG NDOR1 PACRG ARHGAP23 NCOA5 ANKS6 RBFOX3 URAD GJB6 AHNAK FBXL2 CPXM2 CD2AP TNNI3 SLC39A7 UNC5A TBC1D16 RUSC2 DPYSL4 LGALS12 GALNT9 IL15 C12orf76 NKAIN3 MGMT CCDC80 RPL26 BAIAP2L1 CHRNA9 FPR1 DEAF1 SLC43A2 ENTREP3 SIGMAR1 PALM3 BMPR1A CENPP TRRAP SMAD6 TNFRSF10A XXYLT1 ZNF592 MAN1B1 MAP3K13 MPIG6B EXD3 FHOD1 PPP1R10 POLE ANO9 DDX56 DMTN P2RX5 GSTZ1 CTRC CASQ1 NFAT5 DXO CCK ADGRA1 CORO1B LARP6 LRRC3 PDZK1IP1 DDHD1 L3MBTL4 KDM4B CHLSN VAV2 ALKBH4 KAT6B OR10C1 IL34 TBCD TSPAN10 RPH3AL KIF25 PDIA3 IQCE GALNT16 FBXO2 ADCY5 TNFRSF9 SNTG2 SNIP1 BBX NME9 PTN FAM221A STAMBPL1 LCE2C KLHL36 MYH3 ETS1 DGKG LDB3 C10orf105 DAPK2 GAK CCDC89 VPS41 PEX10 ITPRID2 LINGO3 XCR1 MPP3 ATAT1 TRMT1 SPAG11B LMTK1 TANC1 NFATC1 CYB561 PTPRN2 RAPGEF4 GABBR1 DYNC1H1 SH3BP5L SUSD2 CDH8 VWA5A DGLUCY CSTPP1 RELN PLA2G7 RNF130 ZNF358 MARCKS ACOT7 MYH14 SEMA6A CLMN ZFHX3 NOTCH4 RNF214 FAM20C SHISAL1 ACOT11 GET4 PTBP1 USHBP1 APLP1 GTPBP8 KRT72 ACOXL MLLT1 ABLIM2 UNC5B SHB TCF25 FBRSL1 PUS10 MUC2 FGD3 PHYKPL SMIM3 PARP16 ALDH2 MYO5C MICALL2 NR3C2 ARK2C NTM MUC6 TRIML2 MITF ALPI ATP11A HSPG2 CCDC163 RP1L1 PCOLCE ISM1 RNF213 TMEM108 C1QTNF8 PDGFA LSP1 UBE2I ARAP1 SLC9D1 USP1 FER1L5 ECM2 MTA1 PITPNA ACP3 KCNMA1 SETD2 EBF3 C8orf58 PLXNA2 ME3 RIGI CAVIN1 MACF1 TRAPPC9 CAMTA1 CFAP77 OR10K2 SRGAP3 CRISPLD2 GRAMD1B TLCD3B TTC7B GMDS DPP6 FOLR2 ATXN1 GSG1 GRB10 FLRT2 TP53RK THSD4 ZC3HC1 CPT1B C4orf36 NDUFS6 CD300LB C3orf18 ZC3H3 MMACHC CMTM5 DSCAML1 SLC22A12 TULP4 ENTPD1 ANXA2 SLC22A10 COL28A1 LTBP4 TNPO1 GRXCR1 RFX7 SVIL CPA1 C19orf12 TSPEAR CELA2A OR11A1 APCDD1 SP2 MIF4GD SERPINF2 MACROD1 TSKU TEX14 LCOR SMCO3 FAAP20 TRIM27 IQSEC3 TCF23 ABCA13 WDR25 CARS2 LSM7 DHX16 PDLIM2 AGAP1 BTNL2 SLX4 ARHGEF10 ZFPM2 CLASRP GRIP1 SLC37A1 FBXO31 NDST1 MUC4 CCDC17 OTUD3 PTPN14 CHFR NPAP1 ANKRD30A PKHD1 AFAP1 PARVG MARK2 LENG8 GPHB5 PRAG1 SLC29A4 KCNQ1 RTP5 SLC6A20 ZFYVE21 PLPPR2 ADA2 LMTK2 KCNK2 TRPV1 RPS18 UGT1A6 PRDM16 KCND3 CILP2 HSPA6 HNF4A SLCO4A1 AACS PDE6G ST7 UGT1A3 LRP5 IFT43 NPEPPS NRROS FDX2 PFKP VRTN CMIP CAMSAP1 SLC12A7 ANGPTL1 MBP XYLT1 ISLR HFM1 C2orf68 LMNB2 PLA2G12B VARS2 MGAT5B PDIK1L PCID2 SHANK3 TGFA ALKBH2 MCPH1 TAS2R16 DNAH2 CSGALNACT1 ITIH2 GALNT10 PMPCA LCK TMEM184A JAG2 PLEKHG1 SCUBE1 DLG2 ABHD16B DNAJC15 SH3BP2 DDR2 SSUH2 PILRA PSMD1 OCIAD2 PDXDC1 KATNB1 VANGL2 EPHB3 ANK3 SYNJ2BP BNIP2 DDX31 HNF1A NFKBIL1 PRICKLE2 C8orf74 HDAC4 CACNA2D4 TNNT3 EPPK1 FXR2 GPR68 LY6G6C ZNF771 CATSPERE SMCO4 CDC42BPB H1-7 LYRM9 ADCY9 RASGRP2 WSCD2 MYH15 SAXO6 SMARCA4 BTAF1 WDR27 HIF3A OSBPL7 MAPT DIP2A FABP1 ST3GAL1 MYO1D CORO7 MUC7 KCNAB2 NKD2 FHIP2A VAC14 FSTL4 CXXC5 SURF4 WIPF3 HLA-DPB1 FBXL7 SCGB1D4 PPP6R1 OPCML IL2RA PHLDB3 TRIM39 TRIO AFF3 KIF7 ZCCHC14 LRRTM2 IFT140 PCDH7 CNTNAP2 RGS3 PRR5L SLC28A3 WIPI2 SHROOM3 ABHD15 PITPNM2 ECI1 KIAA0319L RPS6KA1 ANKRD30B CCDC3 CRB2 TMEM273 SHANK2 LDLRAD4 SLX9 USP5 SOX18 CRY2 SETD1A STRA6 CTSF CENPA EMILIN1 PBX2 MYOM2 CDCA3 GLI2 TXNDC11 SLC23A2 TIMM21 ARMH4 SLC4A3 KMT2C KNDC1 TECR APOD LOC728743 AHRR PROM2 LMTK3 REEP1 FILIP1L OAF VWA2 GRHL1 KCNQ3 ERG28 USP3 VWA7 RCN1 USP39 COMMD7 MUC21 BATF DMWD NTF3 MBD6 TFDP1 SGCG EEPD1 ADAM8 HIPK4 IL17RA GTF2H4 FGFRL1 KRTAP9-2 SMAD9 PRL SORL1 CFAP74 ARHGEF7 CHD3 RNF141 ASIC1 SAXO4 AHCYL1 KLHL3 OAS3 MET INPP5A APOBEC3D MYLK C12orf60 KLC1 RERE SPART NCK2 ALLC ZFPM1 JPH1

Column: 41467_2024_52826_MOESM4_ESM.xlsx-S1-Unnamed_6
Genes (534): TBC1D1 ZNF821 JMJD1C VAMP8 METTL8 CCDC47 HELZ MEF2D PDE7A RAPGEF6 CXCR6 FNTB ITGA6 NFIA PRDM2 VTI1A CHD9 CD44 TMEM39A RBMS1 ZNF512 PRRT1 ZNF260 SETD4 EZR MANSC1 TGM2 SSBP3 BMAL1 WIPI1 TAOK3 TRAPPC9 STAT5B PELI2 QTMAN RFTN1 RARG LCK ETV6 AKAP12 KCNIP2 TEC NFATC1 TNFAIP8 SMAD1 MED12L SH2B1 LBH FOXO1 TBCD FOXO3 FANCC ABHD2 DOCK9 NFIX MBP PPP1R12A PHACTR2 SKI PRDM1 EDEM1 ASCC1 LXN TMEM217 LIMD2 BCL9L MAGI2 FAM20B CDC20B SLC16A1 MGAT5 AAK1 ELOVL6 ETV5 LAG3 FOXJ2 TRIM13 HIVEP1 MGLL RAB11FIP4 TRPM7 FAM117A SRC ATG16L1 CD7 ITGA9 CCDC88C RSU1 GFM1 DRC10 LEF1 JAK1 SAE1 WASF2 DST AHCYL2 HMGN3 HK1 GNA13 ITPKB ROBO1 CDC25B CYTH1 ZNF148 TMEM140 ABCG1 TAP1 EPB41L3 UBXN11 IFT80 MBNL1 SNTB2 RASSF5 PPP1R16B TMEM71 LAMA1 RCAN3 ITPR1 HDAC4 TCF7 TM9SF2 PDE4C NDUFB4 HSDL1 PRKCH TRIO CBFA2T3 BCL2 TTC28 LRRC8D DAGLB TGFBR3 MGAT4A PRLR CD101 CD2 RGS1 PITPNC1 SMURF1 GARNL3 ELOVL5 AUH CCHCR1 OSM PEBP4 FYN TXLNB SLC35F2 MRPS6 ZNF408 MAP4K4 DUT JARID2 EXT1 CLASP2 ZNRF3 FNBP1 CSTF1 CD164 PTPRS TRIP4 DOCK5 ANLN ZHX2 FYCO1 IL2RA ZNF365 GPR171 HP1BP3 SLC2A1 TANC1 AK2 PLA2G6 KLF2 BTG1 CDYL KCNIP1 DPYSL3 ZMYND8 ANKRD11 CALHM2 WDR37 ITPRIP PIK3CD BCL11B COPZ1 MCOLN3 STK16 PXK ZFHX3 SLC9A9 PCMT1 NOTCH1 PRKCE ARL15 CD8B SENP1 MTHFD1L NR4A2 CD52 RIN3 UBAC2 ARHGAP1 MTMR12 GIMAP7 UBASH3A MFAP2 RPTOR TACC2 ANKRD44 B4GALT4 GNAI2 ZNF292 SEC24C CD247 ARSB S1PR1 ARL4C THY1 ZSCAN20 KNTC1 LAT RAB27A BST1 UBE2D2 GARIN3 CDKAL1 SCFD2 PUS10 CHLSN ABL1 UBTD1 USP2 NIN ARID5B MLEC HVCN1 HIP1 CLEC2D CEPT1 KIF21B ATXN7L1 PHF20 SCML4 EYA2 UNC13A TNFRSF1A MRPS5 KLF3 GRIK4 SUGT1 CALR3 ATP13A3 ST7 FLI1 POU2F2 ANKRD28 CBX5 RAI1 DPP4 KDM4B FOXN3 PDCD4 NET1 VPS13B GATA3 IGF1 RFX4 TCF7L2 RGS12 LIME1 PACS1 ATXN10 EXOC4 SELPLG ARID1B ZNF618 TSPAN5 DENND2D PIAS1 MICAL3 FOXK1 C12orf42 MAPKAPK2 ZNRF2 VAV3 CCDC82 NCK2 CABIN1 MEF2C TIAM1 TBC1D10C HIBADH STARD13 LTA PIK3CA SLC12A6 PIP5K1C PDE4B ACOT7 CD200R1 FOXP1 MYH9 IL6R WNT5B CCM2 PIK3IP1 TCTN1 ELMO1 TRAF3IP3 WDR82 NFATC2 GYPC SLA2 PAN3 ETS1 ARHGAP26 HIPK1 MORF4L1 GRAP2 SVIL THEMIS ABCC4 BTLA ZBTB7B TRIM36 TGFBR2 USP25 NCOA2 RSBN1L TNK2 MAP1B DUSP7 TXK GNGT2 RUNX2 NEDD9 PTCH2 SESN1 NEDD4L IFT25 RGS10 ABI3 PHC3 PFKFB3 QSOX2 WDR31 SHB LMTK2 SMAD7 NCOR2 ATP10A ANKRD35 SYTL2 MAPK14 VPS13C ANP32A IKZF1 ATG7 PPP2R5C ADD3 DVL2 SIT1 INPP4B RPRD1A MSI2 HERC3 COTL1 GALNT2 LONP2 GRB2 RRAS2 TBC1D2B SBK1 TMEM135 SPATA13 RASSF3 VPS26B TOM1L2 GSK3B TBC1D14 CASP8 PPM1K VEZF1 TBC1D22B SESN3 SLC5A3 STRADA SLFN12L HECA DOK2 IGF2BP3 UST KCNN4 MAP2K1 CD3G BTG4 KDM2B NR3C1 DCLK1 RAPGEF1 IL6ST STK24 CD3D CDC14A SIPA1L3 STAT5A TRPM1 PELI1 CCDC6 RANBP10 CLP1 DOCK10 FBXL4 IL16 GIMAP4 AIF1 CSK MED13L BEND4 ZAP70 TBC1D20 CD5 GLRX PSMA6 STK39 CSNK1G3 QRICH1 VGLL4 PTGR3 TTC13 RAB11FIP1 LTB RAPGEF4 PLCG1 MLXIP NUP214 RPA1 CLINT1 CDC42SE1 CDC40 IGFBP5 COPS4 CTLA4 LSM14A TMOD3 PDE3B CDH23 WDTC1 XRCC6 RNF41 UTRN SRPK2 PIK3R1 TBL1XR1 CCR4 HERPUD2 CD6 SLFN5 LIMK1 ANKS1A STK10 LRRC41 KLF13 RCOR1 DCUN1D1 STAC DEGS1 DLGAP1 TNIK USP12 SYNJ2 MAML3 RERE SATB1 INPP5D LPP BZW2 TAF4 AGPAT3 H6PD NTN1 IQGAP2 TPD52 BIN2 COG4 PALLD CHD7 MLLT10 HCFC2 MAP3K5 LRRFIP1 CUX1 ARID1A ARID3A APOL1 HOXC4 SSH2 TRIM37 GTPBP1 AFF1 SLC4A4 CASS4 RASSF2 ARHGEF3 CTNNBL1 ITK PTPN6 GATAD2A PRKCQ DOCK2 NEB ARMC9 RNF220 RORA DOCK1 FASTK ASXL2 RCSD1 GALM PPP2R5A KIAA0040 GZMA MAP4 ARID3B TAPT1 NPAS3 TBR1 FMNL2 RGS19 ITSN1 ABLIM1 VAMP1 EEF2K

Column: 41467_2024_52826_MOESM4_ESM.xlsx-S1-Unnamed_7
Genes (104): SPIRE1 PDZD2 HIF3A SIGIRR GAB1 RGS3 FARP1 SLC29A1 BIRC2 PRDM16 GRAMD1B TEX14 MYT1L ERLIN1 SLC6A19 SFMBT2 NPEPPS PIK3R5 SORCS2 ANK3 ANXA2 NFATC2 PRDM5 MRPS7 ZMIZ1 WWOX MS4A6A ZNF479 IL15 SAMD4A ATXN1 PALM ADARB2 ASB2 ERG CUX1 RNF220 ADCY9 THRB RYR1 AFF3 MYOM2 NDUFS6 HFM1 PTPN14 SH3BP2 TNFRSF9 PTPRE ZBTB38 LRP1 UBASH3B INPP5D CDK6 VIPR1 GALNT10 CBFA2T3 CORO7 FBXL2 SULT2B1 RAB11FIP5 PIK3AP1 MAPKAPK2 LTBP1 RPS18 MAST4 PLEKHA6 MNT EEFSEC DKK3 CD2BP2 ENTPD1 EHBP1L1 EPHB2 PFKFB3 IMMP2L SCNN1A TTC7B BATF SMYD3 CACNA1A SLC12A7 EXOC2 PRKCA SORL1 NXN GRB2 VASN NDST1 SLC7A1 RNF130 KCNMA1 SIPA1L3 STK39 FOXN3 MAD1L1 LYPD6B CHD7 PDE10A GRB10 DIP2C FNDC3B ARAP1 AGPAT4 PRR5L
